Paper: PMC12275858
Gene lists read by software from the paper's tables and supplementary files (Rummagene). Names were converted to human gene symbols, whatever the organism studied; row order is not kept.

Column: mmc1.docx-0-Gene
Genes (48): HPRT1, PSMB2, RYR1, GYS1, ATF3, GSK3B, MKI67, MSTN, NR4A2, DES, NR4A1, NR4A3, CAPZA1, MYOT, TTN, MYF5, INSR, CD36, CAPZA2, MYOZ1, B2M, EIF4E, MYF6, PSMA6, RPS6, TNNT2, FASN, LDHB, PDK4, ACTA1, PAX7, MYOG, PSMA1, PKM, ATF4, MYLK, MEF2C, IGF1R, TNNT3, NRF1, FABP3, MYOD1, RPL32, CAPZB, AKT2, IL6, MYOZ2, SESN2

Column: mmc1.docx-1-Gene
Genes (16): GUSB, CPT1B, TBP, GSK3A, PHGDH, RPL11, LARS1, TFEB, HK2, RPL3, LDHA, RPLP0, SLC1A5, FOXO3, NR4A3, MYC
